Paper: PMC8870450
Source: Rummagene, which extracts columns of genes from supplementary tables. Genes are given as human symbols even where the study used another organism, and not in the table's order.

Column: brainsci-12-00259.nxml--Gene_Name
Caption: signaling and cell cycle pathways. A list of the top pathways is presented in **Table 3**  Enriched pathways based on the 40 proteins with a significant difference between AAP and mood stabilizers using Ingenuity Pathway AnalysisYWHAQ, YWHAG, YWHAH, EEF2, YWHAZ, PLCL1YWHAQ, YWHAG, YWHAH, YWHAZYWHAQ, YWHAG, YWHAH, YWHAZ, PLCL1ALDH9A1EEF2MTHFD1CAPNS1, LMNAANXA5ADSSL1
Genes (38): ADSS1 ALDH9A1 ANXA1 ANXA11 ANXA5 ATP5F1D BTBD10 C1QBP CAPNS1 CKAP4 COL6A1 COL6A3 DDX1 ECHS1 EEF2 FABP3 FERMT2 FHL1 GDI1 HNRNPDL KPNB1 LMNA MTHFD1 MYH3 PARK7 PDIA6 PLCL1 PLIN4 PRDX1 PRDX2 RPL13 RPN2 RPSA SRL YWHAG YWHAH YWHAQ YWHAZ

Column: brainsci-12-00259.nxml--Proteins_Assigned_to_a_Pathway
Genes (5): ADSS1 ALDH9A1 ANXA5 EEF2 MTHFD1
